Paper: PMC10218340
Source: Rummagene, which extracts columns of genes from supplementary tables. Genes are given as human symbols even where the study used another organism, and not in the table's order.

Column: ijms-24-08504.nxml--Target
Caption: used to create the additional map files required for running the molecular docking simulations (**Table 2**)  The coordinates of the grid boxes used in the docking studies of MM compounds to currently investigated CDK enzymesCDK1CDK2CDK4CDK5CDK6CDK7CDK8CDK9
Genes (8): CDK1 CDK2 CDK4 CDK5 CDK6 CDK7 CDK8 CDK9
